Gene lists read by software from the paper's tables and supplementary files (Rummagene). Names were converted to human gene symbols, whatever the organism studied; row order is not kept.

Genes (709): CCL19 GPR17 CNTFR CSF1 ELAVL1 CCL22 SHC3 S100B IL34 TNFRSF13C NUDT6 CTSE PCSK1 CD1D DEFA5 CX3CL1 JAK1 CSH2 NR0B2 LCK MASP1 FGFR4 NTF4 TAPBP PSMC2 NFATC3 NFATC1 LYN LILRB3 DUOX1 CD86 IL17RD EPOR IL1A FGF2 PRF1 GUCA2A HLA-DMB NOS1 VDR SEMA3A KLRC1 CCL8 IFNK IL11 RABEP2 NMBR CTSS ADRM1 CCN1 AHNAK PSMD7 NMB AVPR1A S100A9 PIK3CD STC1 NR2F2 PPP3CB FGF22 NR4A1 TMSB15A XCL1 CALCRL MAPK14 BPI CX3CR1 SEMA3G BMP4 NPR3 RORB LTB RASGRP1 APOBEC3C ICAM2 ACVR2B PPARA CMTM4 IL16 IL17RC RBP4 PLXNA2 TNFRSF10C TRIM22 GMFB IGF2R INHBC ANGPTL6 THRA OGN PTN MARCO S100A7 DEFB134 CD1A TNFSF12 HLA-C MMP12 SHC2 ELN NCK1 IL4R CD19 TNFRSF13B TRIM27 CARD11 PTGDR NGFR SCTR BMPR1B CDC42 PAEP CCN2 PSMD14 TLR4 PTPRC SEMA4G PRKCA CYLD PPP3CC TNFSF4 MIA PDGFRB IL17RE HLA-B HLA-F PSMC4 ANGPT1 SLURP1 CCL13 PRDX2 CCRL2 IL11RA NEO1 GDF10 ULBP2 KLKB1 TLR2 FABP4 HFE EIF2AK2 TCF7L2 LTF LIMS1 CCR9 FGFR3 GKN1 CRLF3 FGF21 MUC4 PTHLH HCK SEMA6D LTBP4 SP1 MIF PTGER4 WFDC2 PSMD5 ACVR1B EREG GDF9 CCR4 RLN1 SLIT1 RARA ZYX IFNG MAP3K14 IL1RN HSP90AB1 NFATC4 GRK2 EDN3 CMKLR1 TNFAIP3 LCN6 CASP3 TGFB2 CXCL17 SFTPA2 IL23R TEK TNFRSF14 PENK CSH1 IL38 PDK1 UCN2 IL10RB CSF2RB BMP2 C5 CXCL16 JAK2 LRSAM1 LTBP3 TUBB3 PGC PLXNB1 S100A8 THPO LCN10 HTR3C GMFG RFXANK GAST S100Z FABP7 ADCYAP1R1 CSF3R CRIM1 GIPR PGR ANGPT4 IKBKB CHIT1 NPFF MASP2 TRIM5 GPI SEMA4A PSMD4 RBP5 C3AR1 PLXNB2 ISG20L2 LTA IFI30 APOBEC3H ANGPTL1 CCR5 CCR1 NR5A2 DLL4 FGF10 ADRB2 PDF GZMB CXCL12 S100A13 CD1C MAPT JUND INHBE GRN PPP3R1 TLR7 HSPA8 PAK2 HLA-DOB NFYB INPP5D FLT3LG C3 SFTPD SLC40A1 NCK2 TACR1 EED CCR7 CRABP1 FGF11 NR4A3 IL31 TBK1 MR1 LPA HJV INHBA PSMD2 ESM1 HLA-A FGF18 AKT1 NDRG1 CGA CCL17 GDF2 AMBN CXCL10 PTGER1 FLT4 ANGPTL5 AMHR2 IL12RB2 SEMA6B AZU1 CCL26 HDGF IFNB1 RARG PSMC6 LGR6 MAVS CR2 CD40 PRKCQ CANX BTK CETP ANGPTL4 LCP2 TSLP CLEC11A GDF15 AGRP SEMA6A CMTM5 NFAT5 NR2E1 TNFSF15 CXCR4 PSMD10 TIE1 PPIA TGFB1 TRHR DCK SEMA3D LYZ RETN ERAP1 CYBB STAT3 BIRC5 A2M TGFBR2 HSPA6 RABEP1 IL17RB PTGER2 TAFA5 PSMB8 PTH1R NAMPT ULBP3 S100A10 ARTN IGF2 SLPI CRABP2 EDNRB PSMD1 FGF7 RNASEL VIPR1 HLA-DPA1 NR3C2 ARG2 FGF5 FGF14 DEFB124 AR SLC10A2 EGF NRP2 PDGFB C5AR1 PSMC1 CALR HLA-E PPARD FAM3D ARAF GAL NR0B1 STAB2 ROBO2 BLNK RORA TAC1 CD74 PIK3CG EPO HLA-DPB1 VIM TK2 CD3E FGFR2 BMPR2 SPAG11A PDGFRA CSK CHGA CD79B CGB7 KIR2DL4 ITGAV IFNA6 HLA-DRA ELANE AGTR2 TMSB15B LRP1 CMTM7 MPL RAC3 CXCR3 PAK5 KRAS SEMA5A ACVRL1 SHC1 PI15 IL33R CD209 APOD REG3G ECD NR5A1 S1PR1 CD1E GPR33 DEFB118 PSPN GREM1 PSMD8 MDK PSME3 CCL18 TLR8 PTGDS HSP90AA1 CACYBP PLA2G2A TPT1 IL1RAP JUN DHX58 PTK2 TGFB3 TGFBR3 SRC SLC11A1 CLEC4M IL17D ITK RXFP1 MAPK3 HRG IL1R1 LCN1 GHRL IL5RA DUOX2 IL21R RXRA PLCG1 CGB5 OXTR LAT MUC5AC AGTR1 PSMD13 INHA PIK3R1 IL2RG PSME2 PPARG CHUK IL17C DES IRF5 S1PR2 NR1I2 NRG1 ITGB2 HLA-DQA2 TNFSF14 CD48 S100A11 PTH2 IL3RA UCN3 HLA-DMA S100A2 TINAGL1 CCL14 CIITA PSMC5 CCR6 CCL16 AGT APLNR CDK4 FYN IL12B CD3G SPINK5 CYSLTR2 TNFRSF19 NOD2 EBI3 TYK2 CKLF TNFRSF8 NRTN AEN SOD1 PLAAT4 SORT1 RASGRP3 PSME1 GLP1R CD1B SEMA4D DMBT1 UNC93B1 XCR1 PLCG2 TRAF3 FPR1 CD40LG CD4 CMTM3 IL10RA LEFTY2 SLC22A17 PLXNC1 NCOR2 CCL15 TNFRSF12A SDC3 HLA-DRB1 SSTR5 CBL PCSK2 SERPIND1 RORC PLXND1 PTK2B DEFA1 BMPR1A FIGNL2 CD320 NFYA NFATC2 ROBO3 PTPN6 GDF3 PML PTGFR CCL11 COLEC12 FGFR1 BCL10 PLSCR1 ABCC4 GHR IL33 LMBR1 CD247 PMP2 CCL20 PRDX1 LTBP2 GIP NPR1 INSR MAPK8 NTF3 IL6ST IL13RA2 PGRMC2 RXRG ADM BPHL HLA-DRB5 PPP4C HGF STC2 TYROBP ANGPTL7 APOH GRB2 ZC3HAV1L HLA-DQB1 SFTPA1 THRB HLA-DOA SERPINA3 PMCH RAC1 VAV2 NRAS ITGAL GRAP2 VEGFA CTSG TLR3 HDAC1 NOX4 SSTR1 OLR1 ADA2 ANXA6 TNFSF8 IFNGR2 BMP7 TFR2 CCL7 BMP6 SLC29A3 NCR3 IL7R AVPR2 RETNLB ENG CD28 NENF CD81 OGFR TGFBR1 JAG1 SLIT2 HLA-DQA1 PSMC3 PLXNA4 NR1H2 PGLYRP1 HBEGF IL15 FGF23 REG1A GH1 SCGB3A1 CYSLTR1 ARRB1 SYK NLRX1 KLRC2 IL17RA BMP15 VEGFD CCL24 LGMN PIK3R5 ROBO1 LCNL1 FAM3C NR1H3 FGF17 HCST EDN2 PSMD11 FCGRT FABP3 TXK HNF4A NFKB1 HMGB1 FGR STING1 CXCL14 ADRB1 NRG2 CCL21 CTF1 CD14 IL24 TANK CAT VIP IL6R VGF KLRC3 ISG15 IL18R1 PSMD3 RAC2 PDYN HSPA4 SEMA3B NRG3 GDF7 SEMA5B HMOX1 VTN CTSB BID VAV1 NR1I3 FOS AGER CSF1R NR2F1 RLN2 SPP1 PSMD6 PNOC RBP2 CCL23 ZAP70 PTAFR CD22 PDGFRL IL12RB1 TMSB10 CSRP1 CXCL11 TNFRSF1B FLT3 CMA1 TNFSF13 IL2RB CD79A SYTL1 PRKCB
Column: FEB4-10-2206-s004.xlsx-Sheet1-GENE1
Caption: 5C. Moreover, we analyzed the correlation between CBX3 mRNA expression and immune genes (Table **S4**)  Table S4. Correlation between CBX3 and immune genes mRNA expression in TCGA LUAD  Click here for additional data file

Paper: PMC7530393
